Paper: PMC12808248
Source: Rummagene, which extracts columns of genes from supplementary tables. Genes are given as human symbols even where the study used another organism, and not in the table's order.

Column: 41598_2025_Article_31948.nxml-Table_1-Zones
Genes (5): KRT7, KRT3, KRT5, KRT1, KRT4
